Paper: PMC6263180
Source: Rummagene, which extracts columns of genes from supplementary tables. Genes are given as human symbols even where the study used another organism, and not in the table's order.

Column: 13601_2018_237_MOESM1_ESM.docx-0-Antibody
Caption: which was made based on the European Position Paper on Rhinosinusitis and Nasal Polyps 20**1**  Additional file 1: Table S1. Antibodies used for flow cytometry. Table S2. Primer sequences used for quantitative RT-PCR. Table S3. Correlations between DC surface phenotypes and cytokine mRNA expression levels in patients with NP (n = 30). Table S4. Correlations between DC surface phenotypes and disease severity in patients with NP (n = 30). Table S5. Total nasal symptom score
Genes (5): CD274, CD86, CRLF2, ICOSLG, IL17RB

Column: 13601_2018_237_MOESM1_ESM.docx-1-Unnamed_0
Genes (6): GAPDH, IL13, IL17A, IL4, IL5, TSLP
